Paper: PMC11271593
Gene lists read by software from the paper's tables and supplementary files (Rummagene). Names were converted to human gene symbols, whatever the organism studied; row order is not kept.

Column: 41598_2024_Article_65844.nxml-Table_1-Name
Genes (6): CD248, COL3A1, MMP7, NPPB, PAX2, WNT9B
